Paper: PMC6527753
Source: Rummagene, which extracts columns of genes from supplementary tables. Genes are given as human symbols even where the study used another organism, and not in the table's order.

Column: Table_1.xlsx-Sheet1-Unnamed_0
Caption: of Table 1, including the sequences and modifications of imaged peptides, is shown as **Supplementary Table 1**  Click here for additional data file
Genes (13): ATIC, CCDC24, COL1A1, COL6A3, DHRS11, MUC4, PLEKHG2, RAB5A, SNCAIP, SOX11, TOB2, UBR4, ZSWIM8

Column: fonc-09-00379.nxml--Protein
Caption: potential prognostic value of the nine markers shown in Figure 4, in ER-positive samples. **Table 2**  Association between high expression of nine putative biomarkers and recurrence-free survival in breast cancer patientsGeneCOL1A1COL1A2PLEKHG2SOX11ATICUBR4CCDC24COL6A3ZSWIM8
Genes (14): ATIC, CCDC24, COL1A1, COL1A2, COL6A3, DHRS11, MUC4, PLEKHG2, RAB5A, SNCAIP, SOX11, TOB2, UBR4, ZSWIM8

Column: fonc-09-00379.nxml--Unnamed_0
Genes (9): ATIC, CCDC24, COL1A1, COL1A2, COL6A3, PLEKHG2, SOX11, UBR4, ZSWIM8
